Paper: PMC12341822 (part 2 of 2)
Gene lists read by software from the paper's tables and supplementary files (Rummagene). Names were converted to human gene symbols, whatever the organism studied; row order is not kept.

Column: ACEL-24-e70111-s003.xlsx-Senescence_genesets-Unnamed_4
Genes (369): AAK1, ABCB1, ABI3, ABI3BP, ACKR1, ADCK5, AGT, AHR, AKT1, ALOX15B, AR, ARF1, ARG2, ARID1A, ARID1B, ARID4B, ARPC1B, ARRB1, ASF1A, ASXL2, ATF6, ATG10, ATR, ATRAID, ATRX, ATXN10, AXL, BAP1, BCL2, BCL2L2, BCLAF1, BHLHE40, BIN1, BLK, BMP4, BMPR2, BNIP3L, BRAF, BRD7, BTG1, BTG2, CAPNS1, CARF, CASP2, CAV1, CAVIN1, CCL2, CCN2, CCN6, CCND1, CD34, CD82, CDC6, CDK18, CDK5, CDK5R1, CDKN1A, CDKN1B, CDKN1C, CDKN2A, CDKN2AIP, CDKN2B, CEACAM1, CEBPB, CHD5, CHEK1, CHEK2, CHUK, CKB, CLCA2, CPEB1, CREG1, CTNNB1, CXCL1, CXCR2, CYBB, DAO, DDB2, DHCR24, DHRS2, DLC1, DMTF1, DPP4, DUSP1, DYRK1A, E2F1, E2F7, EEF1E1, EGLN1, EGR2, EHF, EID3, EIF2AK2, ENG, ENTPD7, EP300, ERBB2, ERRFI1, ERVW-1, ESRRB, ETS1, ETS2, ETV6, EWSR1, FANCD2, FASN, FASTK, FBXO22, FBXO31, FBXO4, FGFR1, FGFR3, FOXA1, FOXO1, FOXO4, FOXP3, GADD45G, GATA4, GDF15, GEMIN2, GJA1, GKN1, GNG11, GNMT, GRIK2, GRK4, GRK6, HBP1, HDAC1, HEPACAM, HIPK2, HIRA, HK3, HMGA1, HMGA2, HNRNPC, HOPX, HRAS, HSPA9, HTRA1, IFI16, IFNG, IGFBP1, IGFBP3, IGFBP5, IGFBP7, IKBKG, IL1A, IL1R1, IL6, ING1, ING2, ING5, IRF1, IRF3, IRF5, IRF7, ITGB3, ITGB4, ITPK1, ITPKB, ITPR1, ITPR2, ITPR3, ITSN2, JAK2, JUNB, KAT5, KCNA1, KDM6B, KEAP1, KLF4, KNDC1, LATS2, LAYN, LIMK1, LPAR1, LY6D, MAD1L1, MAP2K1, MAP2K2, MAP2K6, MAP2K7, MAP3K14, MAP3K5, MAP3K6, MAP3K7, MAPK1, MAPK12, MAPK14, MAPKAPK5, MARCKS, MAST1, MATK, MAVS, MCRS1, MCU, MDP1, MEN1, MEOX1, METTL14, MINK1, MME, MNX1, MOB3A, MORC3, MOS, MST1, MT1G, MVK, MVP, MXD4, NADK, NCAPH2, NDRG1, NDST2, NEK4, NF2, NFKBIA, NINJ1, NLRX1, NOLC1, NOTCH1, NOTCH3, NOX1, NOX4, NQO1, NRAS, NRSN2, NUAK1, OGT, ORAI1, OTX2, PAK2, PAK4, PBRM1, PCGF2, PDCD10, PDGFB, PDIK1L, PDPK1, PDZD2, PEA15, PEBP1, PEX19, PGR, PHB1, PI4KB, PIK3R5, PIM1, PIN1, PINX1, PITX1, PLA2G2A, PLA2R1, PML, PMVK, PNPT1, POU3F1, POU5F1, PPARG, PPP2R1A, PPP2R5A, PRKCD, PRKCH, PRKD1, PRODH, PROX1, PTGS2, PTTG1, PURB, RAF1, RAP1GAP, RARB, RASSF1, RASSF5, RB1, RBL1, RBL2, RBM38, RBP1, RBPJ, RELA, RELB, RNASEL, ROMO1, RPL11, RPS14, RPS6KB1, RPTOR, RRP8, RTN4, RUNX1, SALL1, SELENBP1, SERPINB2, SERPINE1, SFN, SFRP1, SIAH1, SIK1, SIN3B, SLC13A3, SLC31A2, SLC5A2, SMAD1, SMAD3, SMAD5, SMARCB1, SMURF2, SOCS1, SOD2, SORBS2, SOX1, SOX2, SOX5, SP1, SPARC, SPI1, SPIN1, SPOP, SREBF1, SRSF1, SSX2, STAG2, STAT1, STAT3, STAT5A, STAT5B, STAT6, STK32C, STK4, STK40, SUMO2, SUMO3, SYK, TAGLN, TBPL1, TGFB1I1, TGFBI, TIGAR, TLR10, TLR2, TLR3, TMEM9B, TNFSF15, TOM1, TOP3A, TP53, TP53BP1, TP53BP2, TP53INP1, TP63, TRIM28, TXNIP, TYK2, UBTD1, ULK3, USP28, VCAN, VENTX, WIF1, WNT16, WNT5A, XAF1, XPO1, YPEL3, ZCCHC10, ZFP36

Column: ACEL-24-e70111-s003.xlsx-Senescence_genesets-Unnamed_5
Genes (471): ABCC6, ACER2, ACLY, AGO2, AGR2, AKAP4, AKR1B1, AKT1S1, AKT3, AKTIP, ALDH2, ALDOA, ALKBH3, ANAPC1, ANLN, ANXA5, APEX1, ARID3A, ASAH1, ASPH, ATF3, ATF7IP, ATG12, ATG4D, ATG5, ATG7, ATM, ATP6V0A2, ATP6V0C, AURKA, AURKB, BAG3, BAZ1A, BCL11B, BCL2L1, BCL3, BCL6, BECN1, BIRC5, BLVRA, BMI1, BMS1, BRCA1, BRD4, BRIP1, BTG3, BUB1, BUB1B, CALR, CARM1, CBS, CBX5, CBX7, CBX8, CCNA2, CCNB1, CCND3, CD28, CDC25A, CDC45, CDC7, CDCA2, CDCA4, CDH1, CDK1, CDK2, CDK2AP1, CDK4, CDK6, CEBPG, CENPA, CHAF1B, CIP2A, CIT, CKAP2, CLPP, CLSPN, CLU, CNOT6, CNOT6L, COX5B, CPT1C, CRISPLD2, CSNK1A1, CSNK2A1, CTH, CTNNAL1, CTSB, CTSD, CUL4B, CUX1, CYB5R3, CYP26A1, DDAH2, DDB1, DDIT4, DEK, DEPTOR, DGCR8, DHX9, DICER1, DIDO1, DIRAS3, DKC1, DNMT1, DNMT3A, DNMT3B, DOT1L, DPY30, DTL, DUSP16, DUSP21, DUSP3, DUSP6, E2F3, ECT2, EGFR, EHMT2, EIF2AK3, EIF4EBP1, EIF4G2, ELAVL1, ELOA, ENDOG, ENO1, EPAS1, EPHA3, EPHA5, EPOR, ERCC1, ESPL1, ESR1, EZH2, FBXO5, FBXW11, FDPS, FERMT1, FERMT2, FGF21, FIS1, FLT1, FNTB, FOS, FOXM1, FOXO3, FOXP1, FOXQ1, FSCN1, FXN, FXR1, G6PD, GAPDH, GGCT, GLI1, GMNN, GMPS, GPC3, GRN, GRPR, GRSF1, GSK3A, GSK3B, GTSE1, HAS1, HAUS4, HDAC2, HDAC3, HDAC4, HDAC7, HELLS, HIF1A, HIVEP1, HJURP, HMGB1, HMGB2, HMGB3, HMGCR, HNRNPA1, HNRNPA3, HNRNPAB, HNRNPD, HOXA9, HS2ST1, HSF1, HSP90AA1, HSP90AB1, HSPA1A, HSPA2, HSPA5, HSPB1, HYOU1, ID1, IL24, ILF3, ILK, IMMT, INCENP, INPP4B, IRAK4, JPT1, JUN, KCNJ12, KDM1A, KDM2B, KDM4C, KDM5B, KDR, KIF11, KIF20A, KIF2C, KIFC1, KL, KRT19, LAMP2, LATS1, LBR, LCN2, LGALS3, LIMA1, LIN54, LIN9, LMNB1, LOX, LOXL2, LPAR3, MAD2L1, MAEL, MAF, MAGEA2, MAGOHB, MAP2K3, MAP4K1, MAPK9, MARCHF5, MCAM, MCL1, MCM3AP, MCM7, MDH1, MDK, MDM2, ME1, ME2, MECP2, MED12, MEF2A, MEIS2, MET, MIF, MKRN1, MMP7, MMP9, MORF4L1, MRTFA, MRTFB, MSN, MTDH, MTHFD2, MTOR, MUC4, MUS81, MYBBP1A, MYBL2, MYC, MYCN, MYD88, MYLK, NACC1, NAMPT, NANOG, NBN, NBR1, NCAPG2, NEDD4, NEK1, NEK2, NEK6, NEK9, NF1, NFE2L2, NFKB2, NHEJ1, NIPA2, NLK, NPM1, NR1H2, NRF1, NSUN2, NTN4, NUAK2, NUDT5, NUTF2, OGG1, OPA1, ORC1, OXTR, P2RY14, P3H1, PAPSS2, PARK7, PARP1, PATZ1, PAX8, PDCD11, PDCD4, PELP1, PHB2, PHGDH, PINK1, PIR, PLD2, PLK1, PON1, POT1, PPARGC1A, PPIB, PPM1B, PPM1D, PPP1R13B, PRKAA2, PRKD2, PRKDC, PRKN, PRMT1, PRMT6, PRPF19, PSMA2, PSMA5, PSMB1, PSMB5, PSMD14, PTEN, PTK2, PTPN6, PYGL, RACGAP1, RACK1, RAD21, RAD23B, RAD51C, RAN, RANBP9, RAPGEF4, RASSF4, RBBP4, RBM39, RBP2, RBX1, RCC1, RECK, RECQL4, RHOA, RNASEH2A, RNASEH2B, RPS9, RRAD, RRAS2, RRM1, RRM2, RRM2B, RUVBL2, S100A6, SAMHD1, SAT2, SDC1, SELENOH, SENP1, SENP7, SETD1A, SGK1, SIRT1, SIRT2, SIRT3, SIRT6, SIRT7, SIX1, SKP2, SLC16A7, SLC25A5, SLC52A1, SMAD2, SMAD6, SMARCA2, SMARCA4, SMARCD1, SMC1A, SMC2, SMG1, SNAI1, SOD1, SOX4, SPAG9, SPHK1, SRC, SRF, SRSF2, SRSF3, STUB1, SUPT5H, SUV39H1, SUZ12, SYT1, SYT7, TACC3, TBK1, TBX2, TBX3, TEAD1, TEAD4, TERF2, TERT, TFDP1, TFG, TGFB2, TGFBR1, TIMELESS, TLR4, TLR8, TNFSF13, TOPBP1, TP53I3, TPP1, TPR, TPX2, TRA2B, TRDMT1, TRPM7, TRPM8, TRRAP, TSC22D1, TTK, TWIST1, TWIST2, TXN, TYMS, UBE2C, UBE2I, UBE2N, UBE2V1, UBE2V2, UBE3A, UHRF1, USP1, UTP6, VDR, VEGFA, WEE1, WIPI1, WNT2, WNT7B, WRN, WSB1, WT1, WWP1, XIAP, XPC, YAP1, YBX1, YEATS4, YWHAB, YWHAZ, YY1, ZDHHC3, ZEB1, ZFX, ZMAT3, ZMPSTE24, ZMYND11, ZNF148, ZNF207, ZNF217

Column: ACEL-24-e70111-s003.xlsx-Senescence_genesets-Unnamed_6
Genes (497): ABCA3, ACYP2, ADAM19, ADAM23, ADAMTS5, ADIPOR1, AHCYL2, AHNAK2, AK3, AKR1B1, AMPD3, ANGPT1, ANGPTL4, ANKRD1, ANKRD29, ANO10, ANTXR1, ANXA4, AOX1, APLP1, APOL2, APP, ARF4, ARHGAP29, ARHGEF3, ARHGEF37, ARMC9, ARMCX3, ARRDC4, ASAH1, ATG4A, ATOSA, ATOSB, ATP10D, ATP2B4, ATP6AP1, ATP6AP2, ATP6V0A4, ATP6V0C, ATP6V0D1, ATP6V0E1, ATP6V1A, ATP6V1G1, BAIAP2L1, BLCAP, BPGM, BRI3, BSDC1, BTC, BTG2, C11orf96, C19orf18, C1orf198, C3, C5orf46, CALCOCO1, CALD1, CAP2, CAV2, CAVIN4, CBX7, CCDC9B, CCN2, CCND1, CCND2, CCNG1, CD163L1, CD36, CD81, CDC50A, CDH10, CDKN1A, CDKN2A, CDKN2B, CERCAM, CHPF2, CITED2, CLDN1, CLIP3, CLN8, CMYA5, CNN1, CNNM2, COBLL1, COL8A1, COQ10B, COX7A1, COXFA4L3, CPA4, CPPED1, CPQ, CREBRF, CREG1, CRYAB, CRYL1, CTSA, CTSB, CTSD, CTSF, CTSZ, CXCL10, CYB561A3, CYB5D2, CYB5R1, CYFIP2, CYP2U1, CYSTM1, DAB2, DAGLB, DDA1, DDAH1, DDB2, DGKA, DHRS1, DHRS3, DHRS7, DIO2, DNAAF11, DNAI3, DNAJB4, DNAJB9, DNASE1L1, DNER, DPP4, DPYSL4, DRAM1, DUSP10, DUSP3, DUSP6, DYNLRB2, DYNLT3, EDEM2, EDIL3, EDN1, EFEMP1, ELL2, EMC7, ENC1, EPAS1, EPHA4, ETV7, FAM219A, FAM43A, FANK1, FAS, FAT1, FAXDC2, FBXL20, FBXO32, FBXO6, FGF2, FHL1, FILIP1L, FLNC, FN1, FNDC3B, FNDC4, FOLR3, FRMD6, FRY, FTH1, FUCA1, FZD8, GABARAP, GABARAPL1, GADD45A, GALNT5, GAS6, GASK1B, GBA1, GDE1, GDF15, GFPT1, GINM1, GLB1, GLMP, GLRX, GLS, GM2A, GNPTG, GOLGB1, GPC1, GPER1, GPNMB, GPR137B, GPR155, GRINA, GRN, H2AC6, H2BC12, H2BC21, H2BC5, H4C8, HAGH, HDAC9, HEG1, HERC6, HEXB, HHAT, HSPB8, HTRA1, ICAM1, IDS, IFI27, IFI6, IFIH1, IFIT1, IFIT2, IFIT3, IFITM3, IGF2R, IGFBP3, IGFBP5, IGFBP7, IGIP, INA, INPP5D, IPO13, IRAG1, ISCU, ISG15, ITFG1, ITGA2, ITGAV, ITGB5, ITM2B, ITPRIPL2, KCNJ2, KCNMB4, KCNN2, KCTD16, KCTD4, KIAA0930, KIAA1191, KIF3C, KLHL24, KRTAP1-5, L1CAM, LACC1, LAMB2, LAMC1, LIMCH1, LINGO2, LMBRD2, LMCD1, LMOD1, LOX, LOXL2, LPCAT2, LRP1, LRP10, LRP12, LRPAP1, LRRN3, LUM, MAMDC2, MAN1B1, MAN2B2, MANBA, MANSC1, MAP1LC3B, MAP3K7CL, MAPRE3, MASP1, MAST3, MCOLN1, MDM2, MEST, MFGE8, MFSD1, MFSD11, MGARP, MLLT11, MMP12, MMP3, MPC2, MRAS, MX1, MXD4, MXRA7, MYLK, MYOZ2, NABP1, NAP1L3, NAP1L5, NBEAL1, NCKAP5, NCSTN, NDRG1, NEXN, NIPAL3, NPC2, NRBP2, NTN4, NUAK1, NXPE3, OGFRL1, OPN3, OPTN, ORMDL3, OSTM1, OTUD1, P2RX5, P3H2, P4HA2, PAM, PAMR1, PAPSS2, PCDH10, PCDHB16, PCDHB2, PCDHB8, PCNX1, PCYOX1, PDCD1LG2, PDK2, PEA15, PERP, PGAP3, PGM2L1, PGRMC2, PHTF2, PIGZ, PIK3IP1, PIK3R3, PINK1, PIP4K2C, PLA2G15, PLA2G4C, PLAAT4, PLCB4, PLEKHA1, PLPP4, PLSCR4, PLXDC2, PLXNA3, PNRC1, PODXL, PPP1R3C, PRAF2, PREPL, PRICKLE2, PRNP, PRPS1, PRRG1, PRSS23, PSG1, PSG2, PSG4, PSG5, PSG6, PSG7, PSG9, PSTPIP2, PTPRK, PTPRM, RAB11FIP5, RAI14, RBM24, REEP5, RETSAT, RHBDD2, RHOU, RIGI, RIMS1, RIN2, RIOK3, RND3, RNF103, RNF11, RRAS, RRM2B, SAMD12, SAMD9, SAMD9L, SAMTOR, SARAF, SAT1, SCD5, SCG2, SELENOM, SELENOW, SEMA3C, SEMA6A, SERINC1, SERINC2, SERINC3, SERPINB2, SERPINI1, SESN1, SGIP1, SGSH, SH3PXD2A, SHC4, SIL1, SIPA1L1, SLC16A3, SLC17A5, SLC1A1, SLC20A2, SLC25A20, SLC25A4, SLC25A45, SLC31A2, SLC35F5, SLC43A2, SLC44A2, SLC46A3, SLC9A7, SLFN12, SMPD1, SMURF2, SNPH, SORT1, SOX4, SP110, SPARC, SPATA18, SQOR, STAT1, STC1, STC2, STS, STX12, STYK1, SUGCT, SULF1, SULF2, SVIL, SYNGR1, SYNGR2, SYT1, TAF13, TANGO2, TAPBP, TBC1D19, TBC1D9, TCTN3, TGFB2, TGM2, TGOLN2, THBS1, TIGAR, TIMP2, TIMP3, TLR3, TM2D1, TM7SF3, TMBIM1, TMEM106B, TMEM127, TMEM131, TMEM178B, TMEM217, TMEM35A, TMEM45A, TMEM47, TMEM59, TMEM9B, TMTC1, TNFRSF10B, TNFRSF10D, TNFRSF21, TNFSF10, TP53INP1, TPM1, TPM2, TPRG1L, TRIM22, TRPV2, TSC22D1, TSPAN11, TSPAN13, TUBG2, TVP23B, TXNIP, UBE2H, UBR3, UCHL1, ULBP2, USP53, VAMP2, VKORC1, VPS41, WDR26, WDR47, WFS1, WNT5A, YPEL5, ZBTB20, ZBTB4, ZFAND5, ZFYVE1, ZMAT3, ZNF582, ZNF610, ZNFX1

Column: ACEL-24-e70111-s003.xlsx-Senescence_genesets-Unnamed_7
Genes (643): A2M, AAMDC, AARS1, ABCC1, ABCF1, ACAP1, ACAP2, ACBD3, ACO1, ACO2, ACOT9, ACSL4, ACTA2, ACTB, ACTBL2, ACTG1, ACTG2, ACTN1, ACTN4, ADSL, AGAP3, AGRN, AHNAK, AIMP1, AK2, AKR1A1, AKR1B1, AKR1C1, AKR1C3, AKR1C4, ALB, ALCAM, ALDH1B1, ALDH1L2, ALDOA, ALDOC, ALYREF, AOC3, APP, ARHGDIA, ARHGEF12, ASCC3, ATF7IP, ATOX1, ATP5PB, ATP6V1C2, AUH, AURKAIP1, BAG3, BASP1, BCL2L13, BGN, BLK, BLZF1, BMS1, BTD, BTK, C1S, C3, C7, C9orf152, CAB39, CALD1, CALM1, CALR, CALU, CAMK2B, CAMK2D, CAMK2G, CAND2, CAP1, CASP12, CC2D1B, CCN2, CCT3, CD44, CD59, CDC34, CDK16, CDK20, CDS2, CFH, CFHR2, CFL1, CFL2, CHD4, CHMP4A, CILK1, CLASP1, CLASP2, CLEC11A, CLIC1, CLPX, CLUH, CMTM6, COG1, COL12A1, COL18A1, COL4A1, COL4A2, COL6A1, COL6A2, COL6A3, COPA, COQ6, CORO1B, CORO1C, COTL1, CPOX, CPQ, CPSF1, CPTP, CRMP1, CSE1L, CSNK1A1, CSRP2, CST3, CSTB, CSTF2T, CTHRC1, CTSB, CTSD, CTSZ, CXCL1, CXCL2, CXCL3, CXCL8, DARS1, DARS2, DBI, DBN1, DDAH1, DDX19A, DDX25, DDX39A, DENND4A, DHFR, DHFR2, DIDO1, DMGDH, DNASE2, DOCK10, DOCK11, DOCK8, DOCK9, DPP4, DPYS, DPYSL2, DPYSL3, DST, ECD, ECM1, EEF1A1, EEF1B2, EEF1D, EEF2, EFEMP2, EGF, EHBP1, EHHADH, EIF3A, EIF4A1, EIF4A2, EIF4EBP1, EIF4G2, EIF5A, EIF5A2, EIF5AL1, ELAVL1, ELOC, EMILIN1, ENO1, ENO3, EPM2AIP1, ERCC6L, ESYT2, ETFA, EZR, FAH, FBL, FBN1, FBP1, FBXL18, FGFR1, FGFR2, FGFR3, FGFR4, FGR, FHOD1, FKBP10, FKBP1A, FLNA, FLNB, FLNC, FN1, FTCD, FTSJ3, FYN, GAA, GALNS, GALNT2, GANAB, GAPDH, GC, GDF15, GDI1, GDI2, GFM1, GLO1, GLRX, GLYR1, GMPPB, GNL2, GNS, GOLGA1, GOLGB1, GOT1, GP5, GPI, GPLD1, GPX1, GRIP1, GRN, GSN, GSTO1, GSTP1, GSTT1, GTF3C5, H2AC1, H2AC11, H2AC12, H2AC14, H2AC18, H2AC20, H2AC21, H2AC25, H2AC4, H2AC6, H2AC7, H2AJ, H2AX, H2AZ1, H2AZ2, H2BC11, H2BC12, H2BC12L, H2BC13, H2BC14, H2BC15, H2BC17, H2BC18, H2BC21, H2BC3, H2BC5, H2BC9, HBA1, HBB, HBD, HBE1, HBG1, HBG2, HCK, HEXA, HEXB, HK1, HK2, HKDC1, HMGA1, HMGB1, HMGN2, HNRNPA1, HNRNPA2B1, HNRNPD, HNRNPK, HNRNPR, HNRNPU, HP, HSD17B4, HSP90AA1, HSP90AB1, HSP90B1, HSPA1A, HSPA1B, HSPA4L, HSPA5, HSPA8, HSPB1, HSPD1, HSPE1, HSPG2, HUWE1, IARS2, IDH3B, IGF2, IGFBP2, IGFBP3, IGFBP4, IGFBP5, IGFBP7, IL18, IMMT, IMPA1, IPO9, IQGAP1, IRF5, IRS2, ITGA3, ITGAV, ITGAX, ITIH2, ITPR1, KIF1A, KIF1B, KLC1, KPNA1, KPNB1, KRT1, KRT10, KRT14, KRT2, KRT6A, KRT73, KRT77, KRT81, KRT83, KRT85, KRT86, KRT9, LACTB, LAD1, LAMA5, LAMB1, LAMP1, LARP7, LASP1, LCK, LDHA, LDHB, LGALS1, LGALS3, LGALS3BP, LMAN1, LMNA, LNPEP, LOXL2, LRBA, LRP8, LRPPRC, LTBP1, LYN, MACF1, MAK, MAP4, MAP4K4, MAPK14, MATR3, MDH1, MDH2, MIF, MINK1, MLLT1, MMP1, MMP14, MMP2, MOB1A, MOB1B, MORC3, MOS, MRC2, MRPS5, MRTO4, MSH2, MSN, MT1E, MT1G, MT1M, MT1X, MT2A, MTHFD2, MTMR12, MTMR3, MTREX, MUC13, MYDGF, MYH9, MYL12A, MYL12B, MYL6, MYO1B, NAA25, NACA, NAMPT, NCF2, NCOA5, NEDD1, NEK1, NELFCD, NID2, NME2, NOMO1, NOMO2, NOMO3, NONO, NOP14, NPC2, NPM1, NR3C1, NRDC, NUCB1, NUCLEOLIN, NUFIP2, NUMB, NUP85, NUP93, NUTF2, OPTN, OTUB1, P4HB, PAFAH2, PAIP1, PANK2, PANK3, PARK7, PARVA, PC, PCCA, PCDH1, PDIA3, PDIA4, PDLIM1, PDZK1, PEBP1, PEPD, PFDN2, PFDN6, PFN1, PGAM1, PGGT1B, PGLS, PHC2, PIGK, PKM, PLAU, PLEC, PLEKHA7, PLOD1, PLOD2, PLOD3, PLS3, PLSCR3, POSTN, POTEF, PPAT, PPIA, PPIB, PPID, PPIH, PPIP5K2, PPP1CA, PPP1CB, PPP1CC, PRCP, PRDX1, PRDX2, PRDX6, PRKAG2, PRKAG3, PRKCSH, PRMT1, PRMT8, PROCR, PRODH2, PRPF38A, PRPF8, PRPS2, PSAP, PSMA1, PSMA3, PSMA6, PSMB1, PSMB6, PSMD8, PSME1, PTGES3, PTK7, PTPN13, PTX3, PUM2, PXDN, QPRT, QSOX1, RAB10, RAB2A, RAB2B, RAB32, RAB38, RAB7A, RABEP2, RACK1, RAD23B, RAD50, RALBP1, RASA3, RB1, RBBP4, RBM3, RBM7, RBMS2, RBP4, RCN1, RIC8B, RICTOR, RNH1, RNPS1, RPE, RPEL1, RPL21, RPS21, RPS25, RPS4X, RPS4Y1, RRM2B, RSF1, RUVBL1, S100A11, SAMD4A, SART1, SCAMP3, SDAD1, SEC22B, SERPINA1, SERPINE1, SERPINF2, SERPING1, SERPINH1, SETD3, SF3B1, SH3BGRL3, SH3BP4, SLC33A1, SMARCA4, SNRNP200, SNRPD3, SNX9, SOD1, SOD2, SORBS3, SPECC1L, SPIN1, SPTBN1, SRI, SRP72, STC1, STC2, STIM2, STIP1, STMN1, SUCLA2, SULT1B1, SUMO1, SURF2, SYNCRIP, SYNPO, TAGLN, TAGLN2, TALDO1, TBC1D4, TBC1D7, TBCA, TCAF1, TGFB1, TGFBI, THBS1, THOC5, TIMP1, TIMP2, TKT, TLN1, TMEM259, TNC, TNIK, TOR1AIP1, TPD52L2, TPI1, TPM1, TPM2, TPM3, TPM4, TPP1, TRAPPC6B, TRRAP, TSN, TSPAN9, TUBA1A, TUBB2A, TUBB2B, TUBB4B, TUFM, TWF1, TWF2, TWSG1, TXLNA, TXLNG, TXNDC17, TXNDC5, TXNL1, TXNRD1, UBA1, UBA6, UBE2V1, UBE2V2, UBR4, UCHL1, UFD1, UPF2, UQCRB, URB1, USF2, UTRN, VARS1, VASN, VCAN, VCL, VILL, VIM, VPS33B, VPS39, VWA8, WDR1, WDR37, XPNPEP3, XPO1, YEATS4, YES1, YWHAB, YWHAE, YWHAQ, YWHAZ, ZCCHC3, ZNG1A, ZNG1B, ZNG1E, ZNG1F

Column: ACEL-24-e70111-s003.xlsx-Senescence_genesets-Unnamed_8
Genes (340): ABHD14B, ACADM, ACADVL, ACOT7, ACTB, ACTBL2, ACTC1, ACTG1, ADD3, AHNAK, AK1, ALDH18A1, ANXA1, ANXA2, AP2B1, APRT, ARF1, ARF3, ARL6IP5, ARPC1B, ARPC4, ARPC5L, ARSA, ASPH, ATL3, ATP5F1A, ATP5F1C, ATP5PO, ATP6V0A1, ATP6V1B2, ATP6V1E1, ATP6V1G1, BAX, BDH2, CANX, CAPG, CAPN1, CAPN2, CAPNS1, CAPZA2, CASK, CBR1, CCT3, CCT4, CDKN2A, CDKN2B, CES2, CKB, CKM, CLIC1, CLTC, CLU, CMBL, CMPK1, CNN2, CNOT12, COPB1, COPG1, CORO1B, CORO1C, COX5A, COX5B, CPNE1, CRIP2, CRYAB, CRYM, CRYZ, CSRP1, CSRP2, CTSD, CXCL8, CYB5R3, DCN, DCTN1, DDOST, DDRGK1, DDX1, DIABLO, DLST, DPP7, DPYSL2, DSTN, DUSP3, DYNC1H1, DYNLL1, DYNLL2, DYNLRB1, EEF1A1, EEF1E1, EIF4A2, EIF4E, ELAVL1, EPS8L2, ERGIC1, ETF1, FBL, FLII, FLNC, FLOT1, FLOT2, FUCA1, GAA, GALE, GALNS, GAPDH, GATD3, GDF15, GGT1, GLRX, GNA13, GNB2, GPX1, GSTO1, GUK1, GYS1, HADHA, HADHB, HBA1, HBB, HBD, HBE1, HBG1, HBG2, HINT1, HK1, HMGA1, HSD17B10, HSP90AA1, HSPA1A, HSPA1B, HSPA8, HSPA9, HTRA1, IAH1, IDH2, IGFBP2, ILK, IMMT, IMPA1, IMPDH2, IQGAP1, ITGAV, KIF5B, KRT19, KRT81, KRT83, KRT86, LAMA3, LAMTOR1, LAMTOR2, LARS1, LASP1, LMNA, LOC102724197, LONP1, LRBA, LRRC47, MACF1, MACROH2A1, MAMDC2, MAP1B, MAP4, MAPK1, MAPK10, MAPK11, MAPK12, MAPK13, MAPK14, MAPK8, MAPK9, ME2, MPST, MVP, MYH10, MYH9, MYL12A, MYL12B, MYLK, MYLK2, MYLK3, MYLK4, MYOF, NAP1L4, NARS1, NCK1, NCK2, NCSTN, NDRG1, NIBAN1, NIBAN2, NIT2, NME2, NOL3, OSTF1, PACSIN2, PAFAH1B2, PCBP2, PDCD10, PDCD6, PDLIM1, PDLIM4, PFKP, PFN2, PGM2L1, PGM3, PGRMC1, PHB1, PHPT1, PICALM, PKM, PLBD2, PLEC, PLS1, POLR3C, POTEF, POTEJ, PPA1, PPP1CA, PPP1CB, PPP1R7, PRDX2, PRDX5, PRDX6, PSMC2, PSMC6, PSMD1, PSMD12, PSMD7, PSME1, PTER, PTGR1, RAB10, RAB11A, RAB11B, RAB15, RAB33B, RAB6A, RAB6B, RAD50, RAN, RARS1, RHOA, RHOC, RPL11, RPL13, RPL14, RPL18A, RPL4, RPL5, RPL7, RPL7A, RPL9, RPN1, RPS11, RPS2, RPS20, RPS23, RPS3A, RPS4X, RPS5, RPSA, RRAS, S100A10, S100A11, S100A16, SCARB2, SCIN, SCP2, SDHA, SDHB, SEC14L2, SEC14L3, SEC22B, SEC31A, SFPQ, SLC25A24, SLC25A6, SND1, SNRPB, SNRPE, SNRPN, SNX1, SNX2, SOD2, SPON1, SPTBN1, SQOR, STC2, STOML2, STRBP, SYNCRIP, TBCB, TCP1, TES, TFPI2, TGM2, TLN1, TMED10, TMED9, TMEM109, TNFAIP8, TNPO1, TOMM70, TOR1AIP1, TPD52L2, TUBA1A, TUBA1C, TUBA4A, TUBA4B, TUBA8, TUBAL3, TUBB, TUBB1, TUBB2A, TUBB2B, TUBB3, TUBB4A, TUBB4B, TUBB6, TUBB8, TUFM, UBA1, UBE2V1, UGDH, UGP2, UQCRC1, USO1, USP9X, VARS1, VASP, VAT1, VDAC1, VDAC2, VDAC3, VIM, VTN, WARS1, XPNPEP3, YBX1, YWHAH

Column: ACEL-24-e70111-s003.xlsx-Senescence_genesets-Unnamed_9
Genes (70): ANG, AREG, ATM, CCL13, CCL16, CCL2, CCL26, CCL3, CCL5, CCL8, CD74, CDKN1A, CDKN2A, CHEK1, CHEK2, CSF2, CXCL1, CXCL10, CXCL12, CXCL2, CXCL3, CXCL8, CXCR2, DNMT1, EGF, EGFR, FAS, FGF2, FGF7, FN1, HGF, HMGA1, HMGB1, HRG, ICAM1, ICAM3, IGFBP2, IGFBP3, IGFBP4, IGFBP6, IGFBP7, IL13, IL15, IL1A, IL1B, IL6, IL6ST, IL7, KITLG, MIF, MMP1, MMP10, MMP12, MMP13, MMP14, MMP3, MMP9, PIGF, PLAT, PLAU, PLAUR, SERPINE1, TGFB1, TIMP1, TIMP2, TNFRSF10C, TNFRSF11B, TNFRSF1A, TP53, VEGFA

Column: ACEL-24-e70111-s003.xlsx-Senescence_genesets-Unnamed_10
Genes (24): A2M, AGT, AK2, APOA1, BGN, C4A, CD14, FGG, H2AC11, H2AC12, H2AC14, H2AC18, H2AC20, H2AC25, H2AC4, H2AC6, H2AC7, H2AJ, KRT6A, LRP1, LUM, TGFBI, THBS1, THBS4

Column: ACEL-24-e70111-s003.xlsx-Senescence_genesets-Unnamed_11
Genes (73): ACTA1, ACTA2, ACTC1, ACTG2, ACTR3, ALDOA, ARPC2, ATP5F1B, BCAM, CALU, CFI, CNPY2, COL8A1, CRTAP, CYCS, DSP, EEF1A1, EEF1G, EEF2, ENO1, FKBP2, FLNB, FTL, GANAB, H1-4, H2AZ1, H2AZ2, HNRNPA2B1, HSP90AB1, HSPA1A, HSPA1B, HSPA8, HSPA9, HSPB1, HSPE1, ILF3, KRT77, KRT78, LAMA5, LDHB, LGALS1, LGALS3, LMNA, LMNB2, MASP1, MSN, NAMPT, P3H1, PKM, PLEC, PRDX1, PRDX2, PSMA6, PSMB1, RBMX, RBMXL1, RPS27A, RPSA, RPSA2, RRBP1, RSU1, SERPIND1, SOD2, TGM2, TKT, TLN1, TPI1, TPM4, UBA52, UBB, UBC, VCP, VIM

Column: ACEL-24-e70111-s005.xlsx-All_Quantifiable-Unnamed_1
Genes (297): A1BG, A2M, ACTB, ACTN1, ACTN4, ACTR3, ADAMTS13, AEBP1, AFM, AFP, AGT, AHSG, AK2, AKR1B1, ALB, ALDH1A3, ALDOA, AMBP, ANXA2, ANXA5, ANXA6, AOC3, APCS, APOA1, APOA2, APOD, APOH, ARPC2, ARPC4, ATP5F1B, ATRN, AZGP1, B2M, BCAM, BCHE, BGN, BPIFA1, C1QBP, C1R, C1RL, C1S, C3, C4A, C5, C7, CA3, CALU, CAP1, CD14, CD55, CD59, CFB, CFI, CFL1, CHI3L1, CLU, CNPY2, CNTN1, COL12A1, COL14A1, COL15A1, COL18A1, COL1A1, COL1A2, COL3A1, COL4A1, COL4A2, COL6A1, COL6A2, COL6A3, COL8A1, CP, CRTAP, CSTB, CTSD, CXCL1, CYCS, DCD, DCN, DES, DPT, DPYSL2, DSC1, DSG1, DSP, ECH1, ECM1, EEF1G, EEF2, EFEMP1, EMILIN1, ENO1, ERP29, FBLN1, FBN1, FETUB, FGB, FGG, FKBP2, FLG2, FLNA, FLNB, FN1, FSCN1, FSTL1, FSTL3, FTH1, FTL, GANAB, GAPDH, GC, GDI2, GLUD1, GOT2, GPI, GSN, GSR, GSTP1, H1-4, H4C1, HBA1, HBB, HGFAC, HNRNPA2B1, HNRNPD, HP, HPX, HSP90AB1, HSP90B1, HSPA5, HSPA8, HSPA9, HSPB1, HSPD1, HSPE1, HSPG2, HTRA1, IGF2R, IGFBP1, IGFBP2, IGFBP4, IGFBP7, IL6, ILF3, INHBA, ITIH1, ITIH2, ITIH3, JUP, KNG1, KRT1, KRT10, KRT14, KRT16, KRT17, KRT18, KRT19, KRT2, KRT5, KRT6A, KRT6B, KRT7, KRT71, KRT77, KRT78, KRT8, KRT9, LAMA2, LAMA4, LAMA5, LAMB1, LAMB2, LAMC1, LCAT, LCN2, LDHA, LDHB, LGALS1, LGALS3, LGALS3BP, LGALS7, LMNA, LMNB2, LRG1, LRP1, LTBP1, LTBP2, LTF, LUM, MASP1, MCAM, MDH1, MDH2, MMP2, MMP9, MSN, MYH11, MYH9, MYL6, NAMPT, NID1, NID2, NME1, NPC2, NT5E, OGN, OLFML1, ORM1, ORM2, P3H1, P4HB, PARK7, PCBP2, PCOLCE, PDIA3, PDIA4, PDIA6, PEPD, PFN1, PGD, PGK1, PGLYRP2, PGM1, PI3, PIGR, PKM, PKP1, PLEC, PLG, PLOD1, POSTN, PPIA, PPIB, PRDX1, PRDX2, PRDX3, PRDX6, PSAP, PSMA4, PSMA6, PSMB1, PZP, QSOX1, RARRES2, RBP4, RCN1, RPLP0, RPLP2, RRBP1, RSU1, S100A8, S100A9, SELENBP1, SEMA7A, SERPINA1, SERPINA3, SERPINA7, SERPINB2, SERPINB3, SERPINC1, SERPIND1, SERPINF1, SERPINF2, SERPING1, SERPINH1, SH3BGRL, SOD2, SPARC, SPARCL1, SPON2, SPTAN1, SPTBN1, TF, TGFBI, TGM2, THBS1, THBS2, THBS4, TIMP1, TINAGL1, TKT, TLN1, TNC, TPI1, TPM4, TTR, TUBA1B, TXNDC5, UCHL1, VCAN, VCL, VCP, VIM, VTN, YWHAE, YWHAQ, YWHAZ

Column: ACEL-24-e70111-s005.xlsx-Signif_CORTEX_Doxo_vs_Control-Unnamed_1
Genes (158): A1BG, A2M, ACTB, ACTN1, ACTN4, ADAMTS13, AFM, AFP, AGT, AHSG, AK2, ALB, AMBP, ANXA2, ANXA5, ANXA6, AOC3, APCS, APOA1, APOA2, APOD, APOH, ATRN, AZGP1, B2M, BCHE, BGN, C1RL, C1S, C3, C4A, C5, C7, CD14, CFB, CHI3L1, CLU, CNTN1, COL12A1, COL14A1, COL1A1, COL1A2, COL3A1, COL6A1, COL6A3, CP, DCD, DCN, DES, DPYSL2, DSG1, ECH1, ECM1, EFEMP1, EMILIN1, FBLN1, FBN1, FETUB, FGB, FGG, FLNA, GC, GLUD1, GOT2, GSN, GSR, H4C1, HBA1, HBB, HGFAC, HP, HPX, HSP90B1, HSPA5, HSPD1, HSPG2, IGF2R, IGFBP2, IGFBP4, ITIH1, ITIH2, ITIH3, KNG1, KRT1, KRT10, KRT16, KRT18, KRT19, KRT2, KRT6A, KRT8, KRT9, LAMA4, LAMB1, LAMB2, LAMC1, LCAT, LGALS3BP, LRG1, LRP1, LTBP2, LUM, MCAM, MDH2, MYH11, MYH9, MYL6, NID1, NID2, NPC2, NT5E, OGN, OLFML1, ORM1, ORM2, P4HB, PCOLCE, PDIA3, PDIA4, PDIA6, PEPD, PGLYRP2, PLG, POSTN, PPIB, PRDX3, PSAP, PZP, QSOX1, RBP4, RCN1, SEMA7A, SERPINA1, SERPINA3, SERPINA7, SERPINB2, SERPINC1, SERPINF1, SERPINF2, SERPING1, SERPINH1, SPON2, SPTAN1, SPTBN1, TF, TGFBI, THBS1, THBS2, THBS4, TIMP1, TINAGL1, TNC, TTR, TUBA1B, TXNDC5, VCAN, VCL, VTN

Column: ACEL-24-e70111-s005.xlsx-Signif_MEDULLA_Doxo_vs_Control-Unnamed_1
Genes (205): A1BG, A2M, ACTB, ACTN1, ACTN4, ACTR3, ADAMTS13, AFM, AFP, AHSG, ALB, ALDOA, AMBP, ANXA2, ANXA5, ANXA6, AOC3, APCS, APOA2, APOD, APOH, ARPC2, ATP5F1B, ATRN, AZGP1, B2M, BCAM, BCHE, C1R, C1RL, C1S, C5, CALU, CFB, CFI, CHI3L1, CLU, CNPY2, CNTN1, COL12A1, COL14A1, COL15A1, COL1A1, COL1A2, COL3A1, COL6A1, COL6A3, COL8A1, CP, CRTAP, CYCS, DCD, DCN, DES, DPYSL2, DSG1, DSP, ECH1, ECM1, EEF1G, EEF2, EFEMP1, EMILIN1, ENO1, FBLN1, FBN1, FETUB, FGB, FKBP2, FLNA, FLNB, FN1, FTL, GANAB, GC, GLUD1, GOT2, GSN, GSR, H1-4, H4C1, HBA1, HBB, HGFAC, HNRNPA2B1, HP, HPX, HSP90AB1, HSP90B1, HSPA5, HSPA8, HSPA9, HSPB1, HSPD1, HSPE1, HSPG2, IGF2R, IGFBP2, IGFBP4, IGFBP7, ILF3, ITIH1, ITIH2, ITIH3, KNG1, KRT1, KRT10, KRT16, KRT2, KRT77, KRT78, KRT9, LAMA4, LAMA5, LAMB1, LAMB2, LAMC1, LCAT, LDHB, LGALS1, LGALS3, LGALS3BP, LMNA, LMNB2, LRG1, LTBP1, LTBP2, LTF, MASP1, MCAM, MDH2, MMP2, MSN, MYH11, MYH9, MYL6, NAMPT, NID1, NID2, NPC2, NT5E, OGN, OLFML1, ORM1, ORM2, P3H1, P4HB, PCOLCE, PDIA3, PDIA4, PDIA6, PEPD, PGK1, PGLYRP2, PKM, PLEC, PLG, POSTN, PPIB, PRDX1, PRDX2, PRDX3, PSMA6, PSMB1, PZP, QSOX1, RARRES2, RBP4, RCN1, RRBP1, RSU1, SEMA7A, SERPINA1, SERPINA3, SERPINA7, SERPINC1, SERPIND1, SERPINF1, SERPINF2, SERPING1, SERPINH1, SOD2, SPARC, SPARCL1, SPON2, SPTAN1, SPTBN1, TF, TGM2, THBS2, TIMP1, TINAGL1, TKT, TLN1, TNC, TPI1, TPM4, TTR, TUBA1B, TXNDC5, VCAN, VCL, VCP, VIM, VTN

Column: ACEL-24-e70111-s005.xlsx-Signif_DOXO_Medulla_vs_Cortex-Unnamed_1
Genes (131): ACTB, ACTN1, ACTN4, ACTR3, ALDOA, ANXA6, AOC3, ARPC2, ATP5F1B, BCAM, BGN, C1S, CNPY2, COL12A1, COL14A1, COL15A1, COL18A1, COL4A1, COL4A2, COL6A1, COL6A3, CRTAP, CYCS, DCN, DES, DSP, ECH1, EEF1G, EEF2, EMILIN1, ENO1, ERP29, FKBP2, FLNA, FLNB, FN1, FSCN1, FTL, GANAB, GDI2, GLUD1, GOT2, GSR, H1-4, H4C1, HNRNPA2B1, HSP90AB1, HSP90B1, HSPA5, HSPA8, HSPA9, HSPB1, HSPD1, HSPE1, HSPG2, HTRA1, IGFBP4, IL6, ILF3, INHBA, KRT77, LAMA4, LAMA5, LAMB1, LAMB2, LAMC1, LDHA, LDHB, LGALS1, LGALS3, LGALS3BP, LMNA, LMNB2, MCAM, MDH1, MDH2, MSN, MYH11, MYH9, MYL6, NAMPT, NID1, NID2, NME1, NT5E, OGN, OLFML1, P3H1, P4HB, PCOLCE, PDIA3, PDIA4, PDIA6, PGD, PKM, PLEC, PLOD1, PPIA, PPIB, PRDX1, PRDX2, PRDX3, PRDX6, PSAP, PSMA4, PSMA6, PSMB1, RCN1, RRBP1, RSU1, SELENBP1, SERPINH1, SOD2, SPTAN1, SPTBN1, TGM2, THBS2, TIMP1, TINAGL1, TKT, TLN1, TPI1, TPM4, TXNDC5, UCHL1, VCAN, VCL, VCP, VIM, VTN, YWHAZ

Column: ACEL-24-e70111-s005.xlsx-Signif_CONTRL_Medulla_vs_Cortex-Unnamed_1
Genes (84): A2M, ACTN1, ADAMTS13, AEBP1, AFP, ANXA2, AOC3, BGN, BPIFA1, C1R, C3, C4A, CALU, CD55, CFB, CHI3L1, COL14A1, COL15A1, COL18A1, COL1A1, COL1A2, COL3A1, COL4A1, COL4A2, COL6A1, COL6A2, DCN, EFEMP1, FBN1, FLNB, FN1, FSTL1, GSN, HSP90B1, HSPG2, HTRA1, IGFBP4, IGFBP7, IL6, INHBA, KRT10, KRT19, KRT77, KRT78, KRT8, LAMA4, LAMA5, LAMB1, LAMB2, LAMC1, LDHB, LGALS3BP, LMNA, LTBP1, LTF, MCAM, MMP2, NID1, NID2, NPC2, OLFML1, P4HB, PCOLCE, PDIA3, PLOD1, PPIA, PPIB, PRDX1, PSAP, QSOX1, RARRES2, RCN1, SEMA7A, SERPINF1, SPARC, SPARCL1, THBS1, THBS2, TIMP1, TKT, TPI1, UCHL1, VCAN, VCL
